Paper: PMC5546618
Source: Rummagene, which extracts columns of genes from supplementary tables. Genes are given as human symbols even where the study used another organism, and not in the table's order.

Column: v1.xml-Table_2-Gene
Genes (10): ACE, APOE, APOL1, CD14, CELSR1, CSN3, HDAC9, IL6, PITX2, ZFHX3
